Paper: PMC12061278
Gene lists read by software from the paper's tables and supplementary files (Rummagene). Names were converted to human gene symbols, whatever the organism studied; row order is not kept.

Column: ADVS-12-2407060-s001.docx-2-Table_S3_Univariate_Cox_Proportional_Hazard_Regression_Analysis_for_Brim_Features
Genes (7): CLDN11, GOLGA7B, MAFK, MEDAG, SCAND1, SPART, SPPL3

Column: ADVS-12-2407060-s001.docx-9-STAD
Genes (7): FFAR3, LMO1, RAB6C, TRPC1, TSHZ3, UNC79, XKR4

Column: ADVS-12-2407060-s001.docx-10-KIRC
Genes (12): BRPF3, CMC4, DCAF11, FABP12, FOXO1, GNG10, GUCY1A1, ITGA9, KIF13A, LSM7, NBPF1, OAZ2

Column: ADVS-12-2407060-s001.docx-11-LGG
Genes (15): ABI3BP, ADCY4, AKR1B1, B4GALT7, BNIPL, CHMP1A, CIC, CRYGS, DCPS, HDAC5, PI4KB, RARS2, SMC1A, SPRR2F, TMEM45B

Column: ADVS-12-2407060-s001.docx-12-LUAD
Genes (12): AGTR1, BCL2L1, CD1E, CYP27A1, FCER1A, FCRL3, GPR149, GRIK2, KAT8, PKHD1L1, RSRC1, TMA16

Column: ADVS-12-2407060-s001.docx-13-SKCM
Genes (8): CA8, CASP8AP2, GAL, GPBP1L1, L3HYPDH, SLC25A45, TRIM56, TXNDC15

Column: ADVS-12-2407060-s001.docx-14-UCEC
Genes (11): AFG3L2, ANK1, ATP13A4, BSG, CLDN11, GNG3, LASP1, LRRN4CL, OPA1, SALL1, VLDLR
